Gene lists read by software from the paper's tables and supplementary files (Rummagene). Names were converted to human gene symbols, whatever the organism studied; row order is not kept.

Genes (6): ANKHD1, CDK2, CDK4, CDK6, GAPDH, SMYD3
Column: main.nxml--Gene_Name
Caption: assay reagents (Takara, China) and the following specific primers for the corresponding human genes (**Table 1**)  List of primers used for qRT-PCR analysisSMYD3ANKHD1CDK2CDK4CDK6GAPDH

Paper: PMC8027902
